Source: Rummagene, which extracts columns of genes from supplementary tables. Genes are given as human symbols even where the study used another organism, and not in the table's order.

Genes (13): BCL2L14 BAX BCL2L13 MCL1 BCL2L1 BCL2L10 BCL2 BAK1 BOK BCL2L12 BCL2A1 BCL2L15 BCL2L2
Column: pcbi.1007485.s001.xlsx-PPIs-Query_Symbol
Caption: **S1 Table**  The table contains the full list of interactions for each Bcl-2 protein as retrieved from the IID database.(XLSX)  Click here for additional data file

Genes (358): CREB3 PRKAB2 GRB2 PYCARD NLRP1 DYNLL1 PPP3CC DAD1 ATXN3 FBXW7 RELA BCL2L14 PTPA DFFA MEF2D PPP2CA HSP90AA1 SERPINH1 AKAP13 IRF3 CRYAA PRDX1 TRAPPC2B PRKACA BECN1 PLD3 COXFA4L3 NHERF1 BCL2L1 VHL BTRC BTK AMBRA1 ERCC6 CFLAR RRAS PGAM5 CISD2 BECN2 THOC2 CTNNB1 CPT1A NOA1 TPT1 UBC SDCBP BCL2A1 FLG CLU BOK TRAPPC9 PRKCA NFKBIB USP14 HNRNPD ANP32B CAPN2 PRKAA1 SQSTM1 HSPA1A TRAPPC6B NINJ2 PCNA FBP1 LYN BCL2L10 CASP7 BRD2 PMAIP1 ZHX1 BCL2L12 PRKAB1 PPID SGTA OCIAD1 TRAPPC1 TP53AIP1 PPP3CA PIK3CG GSK3B TRAPPC5 FBL CASP8 DOCK7 SPNS1 LRRK2 VAMP4 BCL2L11 BLK IKBKB BAD NXF1 YWHAQ UBE3A AVEN ATG5 MAP3K5 PARK7 CALR HNRNPA1 HUWE1 PNPLA6 PRKCE ABCB10 PSEN1 KEAP1 COPS5 YWHAB MDM4 VDAC2 YY1 AKT1 CDK1 PPP2R2D BNIP3L FRYL ITM2B BCL2L2 SNCA ZNF219 IKBKG TRAPPC3 PDIA4 APAF1 GEMIN2 HRK HSPA8 IRS1 NMT2 PML TOMM40 VRK2 BRD7 RTN4 BCL2 AMY2A RAF1 HSPA1B GABARAPL2 CEBPA MCL1 MAPK10 GAPDH FATE1 UBE2I COQ9 TEAD2 AIFM1 CASP2 DNM1L MYC MYCBP2 TOMM22 APC ANTXR1 NIN PPHLN1 RNF144B MFN2 ARHGDIA PIN1 SERPINB7 UBR1 COX4I1 UNK BRD4 ABCC1 RAD9A HDAC6 LARP1 APP CASP1 ACTB TSPAN10 MTNR1B MAP2K1 UBA52 FKBP8 MELK NOL3 PRKAG1 PPP1CA NAF1 FADD GLOD4 IER3 HSPA4 TLE1 PKM CYCS PSMC5 MFN1 BCAP31 DYNLRB1 BNIP1 LGALS3 DBN1 E2F1 PRSS23 PINK1 EDNRA ACTR2 BAG1 HAT1 S100B LEF1 HSPA9 SMN1 TRAPPC4 KRAS POLR2A FAM9B XRCC5 PKMYT1 NSFL1C SRRM2 BNIP3 BAG4 MOAP1 BMF TP53BP2 TMEM128 TNFRSF25 PPP3R1 PDS5A ITPR1 KRT31 ATP2A2 MTOR ATPAF1 SIVA1 MAPK8 STARD9 CHUK TCF4 IKZF3 ELAVL1 KASH5 MEOX2 SH3GLB1 BIK YAP1 GZMB BFAR GSK3A PCBP1 PRKN PPP1CB CPT2 SERPINB8 BNIPL ZFYVE1 METTL23 JAK3 TRIM11 PPP1CC VAMP3 PRDX2 SFN UBQLN1 BCLAF1 IRS2 MAPK11 ECM1 USP9X TP53 SLC25A4 RHEB TNKS CDKN2A UHRF2 RBM5 PSMC3 CASP9 PPARA CRADD C18orf21 ASPRV1 PPP2R5A THOC7 PARP1 TMUB2 GIMAP5 CDK2 TOMM7 MAT2A TESPA1 UPK1B EPAS1 BARD1 CASP3 MEPCE CASP8AP2 PPIF BRCA1 BNIP2 ATG12 NR4A1 SF1 PSEN2 RTN1 SOD1 SERPINB12 HSD17B4 MAPK1 BAX MAPK9 CRYAB ERN1 TRAPPC10 HIF1A BET1 MTA2 BLID CAPN1 MEX3D VCP HERC1 CHEK1 LIG3 ZBTB24 ATP2A3 TRAF6 HSPD1 PTK2B TNKS2 BAK1 BDP1 PRKCZ PLLP KCNA3 HRAS TMBIM6 MAPK3 XRCC6 EDRF1 ABL1 IKZF1 VDAC1 XIAP BID ATAD5 PLN BAG3 PTN BBC3 CHRM4 TRAPPC2L TEX11 CAV1 PPP1R9A MAPK14 UVRAG AGO2 TOMM20 TRAPPC14 NRAS TMEM86B
Column: pcbi.1007485.s001.xlsx-PPIs-Partner_Symbol
Caption: **S1 Table**  The table contains the full list of interactions for each Bcl-2 protein as retrieved from the IID database.(XLSX)  Click here for additional data file

Genes (280): LIG3 HSPA4 CASP7 CTNNB1 THOC2 PLD3 ERCC6 SH3GLB1 RTN1 CHRM4 BBC3 SERPINH1 IRF3 PTPA VDAC2 ANTXR1 PSEN2 TP53BP2 TP53 APC PRKCA PPP1R9A SIVA1 ATG5 DFFA TRAPPC1 CDK2 CRYAA CREB3 GIMAP5 CASP8 ASPRV1 BTK UBE2I MAP2K1 IKBKB AMBRA1 E2F1 CAPN1 ATPAF1 PNPLA6 BRD7 NR4A1 AIFM1 APP IRS2 YWHAQ ABCC1 PKMYT1 RBM5 DBN1 VHL PDS5A CLU CHUK UNK BIK PSMC3 TRAPPC9 IKZF3 AGO2 PINK1 CEBPA MAPK9 PPP3CA CAPN2 BNIPL RAD9A TLE1 PPP3CC TOMM40 SQSTM1 GSK3A ANP32B NFKBIB HAT1 PMAIP1 PRKCZ CASP8AP2 NOL3 MTNR1B UHRF2 VCP MOAP1 VRK2 EDRF1 PCNA ZFYVE1 RTN4 MYC HIF1A ERN1 SMN1 PYCARD YWHAB TEAD2 GRB2 NSFL1C TCF4 EPAS1 PRKAA1 UBQLN1 HSPA9 SERPINB7 TMUB2 ATAD5 MEX3D TNKS BAG1 PSMC5 BARD1 TOMM22 HSPA1B BET1 TRAPPC5 MTA2 PPP1CC SPNS1 BRCA1 PPID PKM TSPAN10 TRAPPC3 PPARA BMF ACTR2 MAPK11 BCL2L11 FBXW7 IER3 CDKN2A HRAS STARD9 USP9X UBA52 MYCBP2 TRIM11 CHEK1 HSPA8 BNIP2 AMY2A ZHX1 TNKS2 PRSS23 MEF2D BECN1 BTRC FRYL XRCC6 IKZF1 MAPK3 NMT2 PPHLN1 TOMM20 BFAR PRKCE BAD CFLAR TMEM86B TESPA1 GAPDH ATG12 HRK ACTB UVRAG BLK SERPINB8 MAPK8 PARP1 HSPA1A ITPR1 SERPINB12 HUWE1 DOCK7 BID PCBP1 TRAPPC10 NLRP1 LYN RAF1 BNIP1 CRADD CASP3 RELA HSP90AA1 SFN PSEN1 MELK MEOX2 UBR1 BDP1 MAPK1 GLOD4 CPT2 ATP2A2 MAPK14 APAF1 AKAP13 LEF1 FBP1 TMBIM6 NHERF1 ATP2A3 HSPD1 KRT31 NIN ABCB10 NRAS MTOR UBE3A ZNF219 TEX11 CASP2 CALR ITM2B TRAPPC14 HDAC6 MEPCE KCNA3 ZBTB24 HSD17B4 AVEN BRD2 MFN1 METTL23 XRCC5 BRD4 PML THOC7 HERC1 EDNRA PRKACA BLID XIAP TRAPPC4 FKBP8 NXF1 PPP3R1 PPP1CA ECM1 UPK1B GEMIN2 AKT1 UBC YAP1 PIK3CG CASP9 LRRK2 NOA1 CPT1A PPP1CB RHEB TNFRSF25 PTK2B POLR2A JAK3 MDM4 GZMB PDIA4 RRAS PPP2CA MAPK10 DNM1L SDCBP MAT2A BECN2 MAP3K5 PPP2R5A ABL1 SRRM2 BCAP31 ARHGDIA KASH5 USP14 SF1 LGALS3 KEAP1 MFN2 IKBKG KRAS
Column: pcbi.1007485.s002.xlsx-TableS2_NEW-BH3_only_protein
Caption: **S2**  The table contains the information on the literature-based curation of BH3-containing proteins among the Bcl-2 interactors for which a BH3 motif has been identified by our motif search.(XLSX)  Click here for additional data file

Genes (294): PPP1CB SMN1 HSPD1 BRD2 ACTR2 TOMM22 ABCB10 TESPA1 GSK3A SH3GLB1 CAPN2 RRAS MAT2A TEAD2 BIK PPP2R5A RBM5 YWHAQ BCL2L13 PRSS23 HSPA9 BCL2L10 TRAPPC9 LGALS3 RAF1 IKZF1 BCL2L11 KEAP1 BAK1 BFAR PRKACA SIVA1 ATXN3 PINK1 MEF2D AVEN NHERF1 ITPR1 TLE1 CTNNB1 AGO2 EDRF1 MAPK9 NLRP1 THOC7 PMAIP1 BECN2 TNKS GEMIN2 NIN UVRAG CREB3 HRAS KCNA3 APAF1 CPT2 PTK2B MAPK1 PRKCZ TRAPPC10 TMBIM6 SERPINH1 DBN1 PDS5A MTNR1B NXF1 CFLAR CASP3 YWHAB PKMYT1 SERPINB12 PPP3R1 IKBKG SERPINB7 SFN BCL2L15 PPARA TRAPPC3 NMT2 BAD VCP APP TOMM40 AMBRA1 UBQLN1 CASP8AP2 APC TSPAN10 TNFRSF25 ATAD5 LEF1 ZFYVE1 ATPAF1 TNKS2 UHRF2 BET1 TRAPPC4 NFKBIB UNK GRB2 HSPA8 BMF BRD4 BAG1 ANTXR1 HIF1A HAT1 BARD1 MTOR BCAP31 PLD3 AMY2A RTN1 IER3 IRF3 PARP1 TEX11 BTK ABCC1 BOK CHRM4 MELK BECN1 HSD17B4 TMUB2 PIK3CG ATG12 CRYAA CEBPA PPP1CC BCL2L1 FKBP8 PPID GAPDH HSPA4 PNPLA6 BNIP1 BRD7 BRCA1 FBXW7 CPT1A BAX TOMM20 SPNS1 PCNA BID PML USP9X FRYL PDIA4 BNIP2 HDAC6 SRRM2 UBR1 UBA52 TMEM86B PKM RHEB USP14 NR4A1 MAPK8 UPK1B CAPN1 PTPA KRAS STARD9 TRAPPC5 GLOD4 MAPK3 HRK PPP3CA EDNRA CASP7 BLK PRKAA1 IKZF3 MFN1 JAK3 UBE2I MAPK14 CASP2 DNM1L NOL3 SERPINB8 TP53BP2 ARHGDIA MFN2 CDKN2A DOCK7 ANP32B MAP3K5 ATG5 XRCC5 MAPK10 ASPRV1 CHUK LRRK2 ZBTB24 SQSTM1 MCL1 PPP2CA BLID CRADD THOC2 ABL1 PSMC3 MTA2 PPP1CA RELA MOAP1 PPHLN1 GZMB BCL2L12 IKBKB BDP1 HUWE1 MYCBP2 PRKCA MEX3D TRAPPC1 UBE3A PSMC5 LYN AKAP13 TCF4 MEPCE HERC1 MAPK11 BCL2L2 ZNF219 CASP8 BCL2L14 HSP90AA1 ATP2A3 HSPA1B PPP1R9A CASP9 MDM4 MYC ITM2B UBC ERN1 BCL2 VRK2 KASH5 VDAC2 PRKCE NRAS MAP2K1 NOA1 RTN4 CLU ERCC6 LIG3 CHEK1 PCBP1 ECM1 HSPA1A ACTB POLR2A PSEN2 NSFL1C EPAS1 E2F1 MEOX2 TRAPPC14 CALR AIFM1 XIAP GIMAP5 DFFA AKT1 TP53 YAP1 XRCC6 ATP2A2 BBC3 CDK2 BTRC ZHX1 FBP1 VHL PYCARD BNIPL METTL23 SF1 PPP3CC TRIM11 BCL2A1 IRS2 KRT31 RAD9A SDCBP PSEN1
Column: pcbi.1007485.s004.xlsx-Sheet_1-Unnamed_0
Caption: **S4 Table**  We here report the full list of results of the differential expression analyses for each comparison and gene under investigation in our study.(XLSX)  Click here for additional data file

Paper: PMC6927658
